Source: Rummagene, which extracts columns of genes from supplementary tables. Genes are given as human symbols even where the study used another organism, and not in the table's order.

Genes (16): CACNA1D CEP104 CNTN6 DICER1 F11 GPC3 GRIK3 MYOC OSBPL8 PIBF1 PIGN SLC25A20 TF TGM6 TRIP11 WDR37
Column: 12672_2025_Article_2937.nxml-Table_2-Gene_Name

Paper: PMC12267817
